Paper: PMC2610340
Gene lists read by software from the paper's tables and supplementary files (Rummagene). Names were converted to human gene symbols, whatever the organism studied; row order is not kept.

Column: ijmsv06p0018.nxml--Unnamed_0
Caption: Differentially expressed genes analyzed by real-time RT-PCR. The right part of the table lists the description of the used primers of the detected regulated genes. The primers for an optimal real-time PCR assay were designed by the Universal ProbeLibrary (Roche Diagnostics), Version 2.40 for Human. The lower half of the table shows the primers of the used reference genesBSGPKN1ZCD1G6PDALASHprt1HMBS
Genes (6): ALAS1, BSG, CISD1, G6PD, HMBS, PKN1
